Paper: PMC13793572
Source: Rummagene, which extracts columns of genes from supplementary tables. Genes are given as human symbols even where the study used another organism, and not in the table's order.

Column: BLOOD_BLD-2026-033546-mmc2.xlsx-Suppl_Table_8_DEGs-gene
Genes (284): HYI, DHRS3, SPRY1, LGALS3BP, TIPE1, ABCA2, TRAF3IP2, MAPK11, NLN, VCAM1, LCK, F2RL3, PACS2, ADARB2, SERPINF1, NOS2, S100A1, SLC7A1, SHPRH, B4GALNT4, PLA2G6, HIRA, TLE2, PPP1R15A, PDLIM2, S1PR2, ABCG1, ENG, FHIP2B, KAZALD1, FLT4, IRGM, RUBCNL, PDE9A, CD27, PLA2G4B, NEURL1B, LCN10, ARL5C, BMP2, CYGB, CA11, CD248, ETS2, ADGRL1, MARCHF1, UBA7, RAB17, DNM1, CDK9, KDM5D, BIN1, ANO1, PPP1R9A, COBL, MTMR1, SEMA5A, ADCY6, UGT3A2, TSC22D4, KCNK12, TEAD2, PCLO, IGLL5, TENM4, ZDHHC24, ATN1, COL5A1, RFC3, CCN2, CDK8, SV2A, NHERF2, LTBP3, ECM1, ADGRG1, TRO, GRID2IP, RAB15, EXOSC7, DENND6B, PUDP, BCL9L, VASN, XIRP1, SYNPO, MTHFD1L, DEF6, DOK4, CLK3, ZSCAN18, PLXDC1, CMTM3, SERPINH1, PCGF2, ROR1, IRX1, GH1, COL1A1, GLCCI1, JUP, CXCL12, AJUBA, YJU2B, PRR29, CSRNP1, CD200, TNFRSF25, HAP1, ZNF577, ZNF423, NPR1, SLC39A13, SEMA6C, HS6ST2, VN1R1, ZNF469, LARGE2, REXO5, EGFL7, GIPC3, SRPK1, CACNA1H, PLXND1, CYB5R2, SMIM24, BCL6B, DTD1, ITGA5, LRRC3B, FOS, C19orf18, SNTB1, DNTT, SLC12A7, PXDC1, RPSA2, AMT, STMN3, ADAM32, XBP1, MCOLN2, ZFP36L2, MLLT6, OR7C1, APOBEC3F, GNA15, SYNGR1, STS, WDR33, JCAD, PCBD2, CD99, CLCN5, USE1, PLEKHG2, C8orf58, SHANK1, FCRL3, DLGAP1, RASD1, ITPR2, DIPK1C, AIF1L, RTP5, ZNF772, MDN1, UBE3D, ZNF862, ENO2, IRF1, SMAD7, SCARF1, FLVCR2, FSCN1, FXYD5, MDK, STK32B, SALL2, CACNA2D1, DCHS1, TVP23C-CDRT4, DIP2A, COX10, EPM2A, CLIP2, RETREG1, SMIM3, CLEC3B, SDK2, TBX21, ALS2CL, VAMP2, CCDC191, SLC16A2, LAIR1, IKZF2, PARVG, LOC102724159, CMTM2, SLC2A3, CD34, POU6F1, LZTS2, SIMC1, LGMN, TBXA2R, OVCH2, LCN6, TRMT11, MXRA7, JCHAIN, ACSM3, FHL1, SCN3A, ERG, NOG, COL22A1, CAPN14, SPACDR, S100A16, SERPINF2, SACS, DUSP26, CNN3, ACBD6, EXOC2, SERPINE1, FZD8, ZNF606, SORBS3, CASKIN2, PRCD, DLG4, EFNA1, CADPS, PXDN, CLEC14A, VWA2, CAMK2D, CXCR5, KCNQ5, PUM3, MDFI, GPR132, ICOSLG, ZNF331, GRIK5, C22orf39, IL1B, LAT2, NT5DC1, SMAGP, ZFP28, INKA1, GDPD3, FAM43A, WT1, OBSCN, RTKN, KCNA5, XKR4, NTN5, SUCLA2, DNAJB2, MYO15B, LDOC1, CDH4, PCNT, YPEL3, PDE6G, POLA1, ZNF135, NETO1, NPY, MLXIP, EFNB1, ARMCX1, MYO5C, DUSP28, CIRBP, GTF2IRD1, CACNB3, PIM3
